Paper: PMC6788113
Gene lists read by software from the paper's tables and supplementary files (Rummagene). Names were converted to human gene symbols, whatever the organism studied; row order is not kept.

Column: 12935_2019_Article_980.nxml--Protein
Caption: the combined calculations of three experiments (Additional file 1: Table S1 and Additional file **2**)  List of 12 proteins differentially expression by PC-1.0 and PC-1 pancreatic cancer cells with fold change > 1.5SAA1Roquin-1CCT8ZNF518BCTSLEXOSC8IGF2C4orf470Npc2HSP90AA1PPIAENO1
Genes (9): IGF2, SAA1, ENO1, ZNF518B, EXOSC8, CCT8, CTSL, PPIA, HSP90AA1

Column: 12935_2019_980_MOESM4_ESM.xlsx-string_network_coordinates-node
Caption: CCT8 may be a key protein in this PPI network (Fig. 3, Additional file **4**)  Additional file 4: Table S4. String network coordinates
Genes (48): PDCD11, IGF1R, CTSL, DIS3L, MPHOSPH6, EXOSC3, ZNF518B, CCT3, SAA1, HBS1L, IGFBP5, EXOSC2, C1D, CCT8, RC3H1, CCT4, CFAP96, DNAJB11, IGF2, EXOSC8, CCT7, WDR3, IGFBP2, IGFBP6, CCT2, BBS10, KHSRP, EXOSC6, CCT6B, CCT6A, EXOSC1, GNB1, TCP1, EXOSC9, EXOSC5, DIS3, MTREX, CDC20, EXOSC7, DHX15, CCT5, EXOSC10, NCBP1, IGFBP1, EXOSC4, RGS7, IGFBP3, GNB5
